Paper: PMC7244580
Gene lists read by software from the paper's tables and supplementary files (Rummagene). Names were converted to human gene symbols, whatever the organism studied; row order is not kept.

Column: 41598_2020_65474_MOESM2_ESM.xls-RNA-Seq_Day1_VS_Ctrl-Feature_ID; 41598_2020_65474_MOESM2_ESM.xls-RNA-Seq_Day3_VS_Ctrl-Feature_ID
Caption: Supplementary Dataset 2
Genes (11): ACTB, ALB, B2M, GAPDH, HMBS, HPRT1, RPL4, SDHA, TBP, TUBB1, YWHAZ

Column: 41598_2020_Article_65474.nxml--Gene; 41598_2020_Article_65474.nxml--Symbol
Caption: selected based on existing studies6–8,15,16,34–36. The list of reference genes is listed in Table **7**  List of reference genes being tested in NanoStringACTBALBB2MG6PDHGAPDHHMBSHPRT1IFNA3RPL4RPL30SDHATBPTUBB1UBYWHAZ
Genes (13): ACTB, ALB, B2M, GAPDH, H6PD, HMBS, HPRT1, RPL30, RPL4, SDHA, TBP, TUBB1, YWHAZ

Column: 41598_2020_Article_65474.nxml--Unnamed_0
Genes (8): GAPDH, HMBS, HPRT1, IL22, SDHA, TLR3, TUBB1, YWHAZ

Column: 41598_2020_Article_65474.nxml--Reference_genes
Genes (7): ACTB, GAPDH, HMBS, HPRT1, SDHA, TUBB1, YWHAZ
